Paper: PMC9323414
Gene lists read by software from the paper's tables and supplementary files (Rummagene). Names were converted to human gene symbols, whatever the organism studied; row order is not kept.

Column: TRA-23-238-s001.docx-2-Gene
Caption: to yield accurate and reproducible results. Therefore, we also include detailed protocols in Data **S1**  Data S1 Supporting Information  Click here for additional data file
Genes (60): ACP2 ACP5 ARSB ARSG ARSK ASAH1 CHIT1 CTBS CTSA CTSB CTSC CTSD CTSE CTSF CTSG CTSH CTSK CTSL CTSO CTSS CTSV CTSW CTSZ DNASE2 FUCA1 GAA GALC GALNS GBA1 GGH GLA GLB1 GNS GUSB HEXA HEXB HGSNAT HPSE HYAL1 IDS IDUA IFI30 IL4I1 LGMN LIPA MAN2B1 MANBA NAGA NAGLU NAPSA NEU1 NEU4 PLA2G15 PLD3 PPT1 PPT2 PRCP SGSH SMPD1 TPP1
